Paper: PMC11798944
Gene lists read by software from the paper's tables and supplementary files (Rummagene). Names were converted to human gene symbols, whatever the organism studied; row order is not kept.

Column: fimmu-15-1510766.nxml-Table_2-Name
Genes (5): CD86, MMP9, MRC1, GAPDH, SERPINE1
